Paper: PMC11929962
Source: Rummagene, which extracts columns of genes from supplementary tables. Genes are given as human symbols even where the study used another organism, and not in the table's order.

Column: v1.xml-Table_1-Locus_name
Genes (17): ACTN4, ATXN2, BAG3, CAMK2D, CLCNKA, FHOD3, GOSR2, LUC7L2, PLEC, PTPN11, RBL2, RSPH6A, SLC23A1, SLC35F1, SLC6A6, TPM2, TTN
